Source: Rummagene, which extracts columns of genes from supplementary tables. Genes are given as human symbols even where the study used another organism, and not in the table's order.

Genes (5): SLC1A5 SLC6A14 SLC7A1 SLC7A11 SLC7A5
Column: main.nxml--Gene_symbol
Caption: cancers, and exhibit different properties in substrate selectivity, required coupling ions and transporting dynamics (**Table 1**)  Amino acid transporters associated with cancerSLC7A5SLC1A5SLC7A11SLC6A14SLC7A1

Paper: PMC7193455
